Paper: PMC9279572
Source: Rummagene, which extracts columns of genes from supplementary tables. Genes are given as human symbols even where the study used another organism, and not in the table's order.

Column: Table_2.DOCX-0-gene
Caption: Among the 24 genetic variants, 4 were pathogenic, 6 were likely pathogenic,14 were uncertain (**Supplementary Table 2**)  Click here for additional data file
Genes (14): CDH13, FUS, HNRNPA1, HSPG2, MAPT, NEFH, OPA1, SETX, SOD1, SQSTM1, SYNE1, TARDBP, TBK1, UNC13A

Column: Table_1.DOCX-0-ALS2
Caption: Valencia, CA. To identify disease-causing gene variants, a GenCap panel with 84 genes (see **Supplementary Table 1**)  Click here for additional data file
Genes (10): BICD2, CSF1R, FIG4, HSPB8, NOP56, PON2, SIGMAR1, SPAST, TREM2, VAPB

Column: Table_1.DOCX-0-ANG
Caption: Valencia, CA. To identify disease-causing gene variants, a GenCap panel with 84 genes (see **Supplementary Table 1**)  Click here for additional data file
Genes (10): BSCL2, DAO, FUS, IGHMBP2, OPA1, PON3, SLC52A1, SPG11, TRPM7, VCP

Column: Table_1.DOCX-0-ANXA11
Caption: Valencia, CA. To identify disease-causing gene variants, a GenCap panel with 84 genes (see **Supplementary Table 1**)  Click here for additional data file
Genes (10): C19orf12, DCTN1, GRN, KIF5A, OPTN, PPARGC1A, SLC52A2, SPG7, TRPM7, VEGFA

Column: Table_1.DOCX-0-APEX1
Caption: Valencia, CA. To identify disease-causing gene variants, a GenCap panel with 84 genes (see **Supplementary Table 1**)  Click here for additional data file
Genes (10): C9orf72, DNAJB2, HFE, LMNB1, PARK7, PRPH, SLC52A3, SQSTM1, TRPV4, VPS54

Column: Table_1.DOCX-0-AR
Caption: Valencia, CA. To identify disease-causing gene variants, a GenCap panel with 84 genes (see **Supplementary Table 1**)  Click here for additional data file
Genes (9): CDH13, DYNC1H1, HNRNPA1, MAPT, PFN1, PRPH2, SLC5A7, SYNE1, TUBA4A

Column: Table_1.DOCX-0-ASAH1
Caption: Valencia, CA. To identify disease-causing gene variants, a GenCap panel with 84 genes (see **Supplementary Table 1**)  Click here for additional data file
Genes (9): CHCHD10, ELP3, HNRNPA2B1, MATR3, PLEKHG5, PSEN1, SMN1, TAF15, UBA1

Column: Table_1.DOCX-0-ATP7A
Caption: Valencia, CA. To identify disease-causing gene variants, a GenCap panel with 84 genes (see **Supplementary Table 1**)  Click here for additional data file
Genes (9): CHMP2B, ERBB4, HSPB1, NEFH, PNPLA6, REEP1, SMN2, TARDBP, UBQLN2

Column: Table_1.DOCX-0-ATXN2
Caption: Valencia, CA. To identify disease-causing gene variants, a GenCap panel with 84 genes (see **Supplementary Table 1**)  Click here for additional data file
Genes (9): CHRM1, FBXO38, HSPB3, NEK1, PON1, SETX, SOD1, TBK1, UNC13A
